Gene lists read by software from the paper's tables and supplementary files (Rummagene). Names were converted to human gene symbols, whatever the organism studied; row order is not kept.

Genes (26): FOXJ1, ZMYND10, ODAD2, DNAH9, AK7, OFD1, CCDC40, DNAL1, DNAAF2, DNAAF1, ODAD4, ODAD1, LRRC56, DNAH1, CCDC39, DNAI1, ODAD3, DNAH11, DNAI2, DNAAF3, DNAAF6, DNAAF19, DNAAF11, DNAH8, SPAG1, DNAH5
Column: 12881_2020_1020_MOESM1_ESM.docx-0-PCD_genes_causing_laterality_defects
Caption: Individual **1**  Additional file 1. Supplementary Results; Methods; Table S1: PCD and L/R genes used for filtering; Fig. S1: Structural MRI findings

Genes (38): MMP21, LEFTY2, CEP290, NUP188, INVS, ROCK2, GDF1, GATA4, TGFBR2, CRELD1, NPHP3, BBS2, CITED2, HES7, LZTFL1, SHROOM3, NEK2, GALNT11, MED13L, MEGF8, ACVR2B, NKX2-5, CFC1, ARL2BP, ANKS6, FOXH1, SESN1, PKD2, SMAD2, NPHP4, NODAL, PKD1L1, TTC8, UVRAG, CFAP52, NEK8, EPB41L5, ZIC3
Column: 12881_2020_1020_MOESM1_ESM.docx-0-L-R_asymmetry_genes_excluding_PCD_genes
Caption: Individual **1**  Additional file 1. Supplementary Results; Methods; Table S1: PCD and L/R genes used for filtering; Fig. S1: Structural MRI findings

Paper: PMC7193346
